Paper: PMC3905911
Source: Rummagene, which extracts columns of genes from supplementary tables. Genes are given as human symbols even where the study used another organism, and not in the table's order.

Column: 1471-2164-15-62.nxml--Unnamed_5
Caption: very significant QTL (P < 10-20) were identified for all milk production traits (Table **4**)  Most significant SNP regions and candidate genes for production and functional traits in dairy cattle from a large multibreed GWASRNF219LOC782462GCPPAPDC1ANPFFR2SOX5LOC100298628ISL1NLRP6TBL1XNPY2RMIS18AADCK3
Genes (8): SDC3, MIER3, MGST1, CTTNBP2NL, SP110, DGAT1, SUFU, WDR27

Column: 1471-2164-15-62.nxml--100_kb_LD
Genes (11): GC, SOX5, OBI1, MIS18A, ISL1, PLPP4, TBL1X, NPFFR2, COQ8A, NPY2R, NLRP6
